Paper: PMC10693308
Source: Rummagene, which extracts columns of genes from supplementary tables. Genes are given as human symbols even where the study used another organism, and not in the table's order.

Column: CAC2-43-1326-s001.xlsx-Table_S11-Supplementary_Table_S11_Immunosuppressor_genes_list_used_in_this_study
Caption: were synthesized by IBS Biotech. Co., Ltd. siRNA sequences are summarized in Supplementary Table **S1**  Supporting information  Click here for additional data file
Genes (179): ABI1 ABL1 ABL2 ACOD1 ADAR ANXA1 ARG1 ARRB2 AXL BATF2 BCL2 BCL3 BIRC2 BIRC3 BST2 BTK C1QBP C2 CARD8 CASP3 CASP4 CCL2 CCL22 CCL4 CD163 CD209 CD38 CD47 CD59 CDK9 CEBPB CFLAR CGAS CHI3L1 CHUK CLOCK CNR2 CPT1C CRY1 CRY2 CSF1 CSF1R CTLA4 CTSG CXCL12 DDX3X DHX58 DLL1 DRD2 ELF4 ENPP2 ERAP2 FADD FFAR2 FFAR3 FOXP3 GBP1 GBP3 GPR17 HCK HDAC3 HRG ICAM1 ICOS IFIH1 IKBKB IKBKE IKBKG IL10 IL17F IL23A IL4R IL6 IL6ST IRAK1 IRAK4 IRF1 IRF3 IRF7 ISG15 JAG1 JAK2 KLRC1 KLRC2 LAIR1 LAT LEPR LGALS1 LGALS3 LIME1 LTBP1 LYN MAVS MKNK2 MMP2 MR1 MSR1 MX1 MX2 MYO5A NAIP NDRG1 NFKB1 NFKB2 NFKBIA NLRC4 NLRP2 NLRP3 NLRP6 NLRX1 NOD1 NR1D1 NR1H4 NR2F6 NRROS NXF1 OAS1 OAS2 OAS3 OCM OPRK1 OPTN OTUB1 PCBP2 PDCD1 PER3 PIAS1 PIM1 PLCG1 PML PRKDC PRKRA PTK2 PTK2B PTPRS RAB27A REL RELB RIGI RIOK3 RIPK1 RIPK2 RNF34 RORA RSAD2 SATB1 SCRIB SELENOK SERPING1 SHC1 SIT1 SLPI SMAD3 SOCS3 SPATA2 SRPK1 STAT1 STAT3 SWAP70 SYK TAP1 TAP2 TBK1 TEN1 TGFB1 TGFBR2 THRB TIMP1 TNFRSF1A TREX1 TRPM2 UBD UBE2N UBXN1 VEGFA VSTM1 WNT5A XIAP ZAP70
